Source: Rummagene, which extracts columns of genes from supplementary tables. Genes are given as human symbols even where the study used another organism, and not in the table's order.

Genes (14): CREB1, FOXO1, GLUD1, NADSYN1, NAMPT, NMNAT1, NMRK1, SIRT1, SLC1A4, SLC1A5, SLC2A1, SLC2A2, SLC7A5, STK11
Column: animals-15-02088.nxml-Table_1-Gene

Paper: PMC12291630
